Source: Rummagene, which extracts columns of genes from supplementary tables. Genes are given as human symbols even where the study used another organism, and not in the table's order.

Genes (10): ATL1, SPG11, SPG7, KIF5A, SPAST, NIPA1, CYP7B1, WASHC5, ALDH18A1, REEP1
Column: Table1.DOCX-0-Gene; Table1.DOCX-0-Genotype
Caption: Click here for additional data file

Paper: PMC9024055
